Paper: PMC12448451
Gene lists read by software from the paper's tables and supplementary files (Rummagene). Names were converted to human gene symbols, whatever the organism studied; row order is not kept.

Column: kyaf012_suppl_supplementary_tables_1-9.xlsx-S_Table2_Epithelial_Markers-Gene
Genes (892): HES6, CTSS, RPS15A, CNN2, MUC1, SCGB3A1, TUBA1B, TIPE1, EEF2, AK2, UBA52, PDPN, RPL18, CXCL6, COX7C, S100P, SQSTM1, ASAH1, FBXO32, TIMP2, CYP4X1, PRR13, EIF2AK1, TPM4, SOX2, RPS29, KLK10, FSTL1, IFT57, RPL34, ITGB1, PLAC8, BASP1, ATP2A2, EPSTI1, SOD1, VIM, UBB, CLDN1, CDC50A, CARS1, JAG1, MYO6, DNAJB1, PXN, TNFSF10, AKAP9, MYL9, TMSB4X, SERPINB1, JUNB, IL1A, LURAP1L, HOXB2, CAST, NUPR1, MYL12A, YWHAZ, CD47, KRT17, OLFM4, RPS12, IRF6, CAPS, LGALS3, SERPINB7, RARRES1, BTG1, HIF1A, HMGB3, JUP, NFE2L1, CCNI, EIF2AK2, IQGAP1, NQO1, PLD3, GDF15, ID1, BCL2L1, IFNGR1, CXCL16, PHLDA1, ARPC5L, RPL7, GSTP1, ACADVL, CDK2AP2, CTNNB1, MARCKSL1, APOL6, AGR2, CRIP2, RPL35A, ATP5F1E, EEF1B2, CFAP144, TMA7, MGST1, PTGS2, ANXA3, KIF9, ODF2L, TUFM, SRI, LAMP2, CXCL17, ITM2B, MACC1, CXCL11, TMC4, CDS1, APP, NSD3, EZR, ENO1, OCIAD2, TUBA1A, NUCB2, ATP5IF1, ECHS1, COPB1, ACTN4, IFI6, HSPB1, FAM81B, ZMYND10, SEL1L3, EFHC1, RPSA, SERINC2, ITGA6, PPIA, TNFRSF12A, TGFB2, ADD3, CAV1, ENAH, COX7A2, IGFBP7, TAGLN2, PNPLA2, CAPN13, COXFA4L3, COX8A, CAPN2, NAMPT, YBX1, JUN, FAM107B, TMBIM1, TAGLN, INSR, FAM3C, THBS1, DSG2, CFH, TTC9, RAC2, H2AZ2, CXCL1, ZFP36L1, GABRP, CAP1, ELF3, DPY30, PRPF40A, TXN, YWHAH, PSENEN, CSTA, DYNLT1, ASPH, LAMC2, S100A9, TFAP2A, SPMIP6, TNFRSF21, KRT5, LCN2, RPL39, DNAH12, C1S, NAP1L1, RPS27L, TACSTD2, GIPC1, CMTM7, RPS13, BRI3, SRD5A3, SORBS2, OAS1, LGALS1, GPRC5A, TSPAN3, CCND2, BTG3, CMIP, RPS27A, MUC5B, RPL3, TRIM22, SP110, ANXA5, LDHA, DSP, MMP2, SELENOW, RDH11, SERPINE1, TFPI2, IFI27, BCL6, AHCYL1, LMO4, KLF6, SPTSSB, RAB25, CXCL5, HOATZ, LRRIQ1, IFI16, RPL7A, CFL1, SEM1, MAST4, CCPG1, LTF, OST4, LDLR, S100A6, RPLP1, DNAJA4, RBBP8, PFN1, PAPOLA, MUC4, RPS27, GNAS, CD81, RBCK1, UQCRH, SRSF2, PTGES3, CMPK1, CCL28, JPT2, SARAF, VEGFA, GBP4, SPTBN1, KRT13, RPL4, CSTB, TM7SF3, NFKBIA, GLUL, RPS3A, RAB11FIP1, IFI44L, ANP32B, HNRNPUL1, XAF1, TMPRSS4, CEACAM6, SOX4, RPS16, CFAP95, CIB1, TNIP3, ARPC2, CXCL8, RTN3, RPS14, COX6C, SAMHD1, AHNAK, NT5C2, MIMS2, B4GALT1, TPI1, VCAN, HSP90AB1, TMSB10, SH3BGRL3, HSPA1A, SMIM14, COX5A, TPM1, GOLM1, PPP1R15A, RPLP0, THOC7, SEMA4B, MMP13, APOD, VMP1, UBE2A, RABGAP1L, PDZK1IP1, PEBP1, NPC2, ST6GALNAC1, SLC38A2, PRDX5, PIK3R1, CALM3, P4HB, CST3, MYL6, ADH5, SOD2, ACTR3, DST, COXFA4, SERPINB5, CEBPB, ALDH1A1, AQP3, CDK1, SPA17, CD74, DEFB1, COMMD6, IK, CTSC, SLC12A2, STK24, HSP90AA1, GJB2, PLAUR, HSPA5, CDKN2B, YWHAE, ACTG1, BSG, RPL37A, DUOX2, NR2F2, RDH10, PALMD, RBM47, ATP5MC3, DYNLRB1, PARP9, RPL5, IFIH1, DDX5, GBP1, BCAS1, PTMS, TAP1, ATF3, TUBB, H1-0, SERPING1, LGALS3BP, SAA2, BST2, PLK2, SNX6, BACE2, SP100, ATP5F1B, KRT15, EPCAM, SLC34A2, GSTO1, RPL23, RSAD2, APLP2, ANXA11, CCT2, SLC25A6, APOL1, SPINT1, TMED9, PIERCE1, ARMC3, SNTN, GRN, AMOTL2, PPP1CB, CLU, CAPZB, ITGA2, PIGR, PRNP, RPS9, IFITM1, YWHAQ, STEAP4, ATP1B1, ATF4, FABP5, HMGN2, ABLIM1, SAA1, RPS20, PPIL6, RPLP2, GBP3, ADAM9, WBP2, DSC2, MYL12B, RPL28, HSPA1B, S100A2, SPINK5, NCOA7, TXNIP, STAT1, CDH3, CEBPD, RPL35, PLSCR1, CD55, IGFBP4, OAS3, ATP5ME, IDO1, SLC6A14, LAMB3, BPIFA1, STAT2, KYNU, CLIC4, MORF4L2, RPL27A, ZFAND6, LIMA1, CCDC170, LAP3, RPL11, FILIP1L, UPK1B, MYH9, TM4SF1, RPS4X, CHCHD2, RPS6, FOXJ1, SPTAN1, DUSP1, EWSR1, GALNT2, COL1A1, CIMAP3, CHMP4B, PRDX3, MMP9, CASP4, PDLIM7, WBP11, MARCKS, CENPW, TPM3, SCGB1A1, SAT1, IGFBP3, FTH1, B4GALT5, RPS25, PTGES, BPIFB1, H3-3A, RPL41, CNN3, AHR, C1R, RHOB, RPL13, CSRP1, NT5C3A, TSPAN13, MYOF, RACK1, FN1, SDC1, CFLAR, CCNO, TRAM1, MKNK2, EEF1A1, CDKN2A, LYN, CSF3, RBPMS, CD164, DYNC1LI2, MYO1B, LRRC46, CD9, TEX9, GNAI2, ITGB4, RPS21, LAMP1, B2M, PEA15, STOM, SHISA5, IFIT2, COX4I1, PXDN, GPNMB, CETN2, CRABP2, DBI, F3, ZMAT3, CLDN4, RNF19B, LMO7, ROPN1L, BSPRY, HINT1, H2AC6, SLPI, OPTN, ANXA1, FOXC1, CALM1, KPNB1, ALDH3B1, KRT8, SERPINB3, MSN, PSAP, MX2, AP2B1, CSNK1A1, ZFP36, CFAP276, TPPP3, LAMA3, KLF5, EHF, ADGRF1, DUSP6, MFGE8, LGALS9, RPL9, MT2A, IER3, IFIT3, CYSTM1, AREG, TRIM16, PDLIM1, IFITM2, RPL29, RND3, IFI44, TMEM123, RPL6, PRDX1, CD151, PTP4A2, QSOX1, NFE2L2, GTF2I, DNALI1, TMEM165, OMG, KRT23, CHST9, NDUFC1, SKIL, UQCRB, SERPINB4, CAV2, NPM1, SDC4, ILF2, HMGA1, G0S2, RPL18A, TLE5, MMP14, RTN4, GADD45A, BEX3, ARPC5, MED24, RPL22, COL17A1, DNAAF1, BTF3, CDCP1, SPAG6, WARS1, PLEKHS1, CLDN10, PPA1, AMIGO2, GSN, RPL30, HACD3, ISG15, GJA1, EIF2S2, RAC1, IFITM3, CTSH, STING1, MAP3K13, DHCR24, JUND, PTHLH, RPL12, ITGAV, NDUFA1, CDH1, ZYX, KRT6B, PLP2, DSTN, MYLK, RPL37, RRAD, HSPD1, RPS24, SLC31A1, CD24, ITGA3, VDAC3, ARLN, CKAP4, EDN1, LEPROT, TMEM45A, WASL, ATP1B3, STAU1, KLHL5, PRKAR1A, COX6A1, UBE2L6, UCP2, HEBP2, CD82, SFN, IL1RN, DNAJA1, CDKN1A, KRT7, PRSS8, EIF4B, BHLHE41, TPT1, PARP14, SPARC, CCDC17, TINAGL1, HSP90B1, NCOA4, SAMD9, SOX9, BTG2, SSB, CX3CL1, PLXNB2, DDIT4, CCDC34, CEACAM5, KRT14, FOXA1, FERMT1, RHOA, SERPINE2, PROM1, H3-3B, PRSS23, PCM1, ETV6, SCD5, GPBP1, RPL13A, PLS3, S100A8, RRBP1, TGFBI, RPS18, SAMD9L, PABPC1, S100A16, ALDH1A3, MTPN, MRPL33, CALD1, PSIP1, MFSD1, CDC42EP3, SCARB2, RPL36, MDM2, MNS1, HSPH1, PTMA, PALLD, CNDP2, ERBB3, MMP7, ARF6, PTPRF, ATP6V0E1, CYB5A, IL1R1, NUCLEOLIN, RPL10, CCDC74A, ANXA2, UBE2H, PKM, CP, BIRC3, CTSB, BBX, RPL8, DSG3, INHBA, RHOQ, CTSD, SLC7A5, PTTG1IP, PERP, TBCA, UFC1, MDK, LIMS1, RPL10A, CAVIN1, FYB1, PRSS22, ID3, FOS, ENC1, CITED4, ARHGAP18, SACK1A, CIMIP1, ARL6IP5, WFDC2, IFIT1, LASP1, FGFBP1, PI3, WDR38, KLHDC7B, SLC26A4, CDC42EP1, NET1, RALA, HSPA8, TSPAN6, GALNT1, SH3PXD2A, ATXN2L, RPS23, S100A11, CCND1, EGR1, IL32, KRT6A, CD44, RIGI, CXCL10, S100A10, RPL38, LYPD2, ITGB6, SLC3A2, ZC3H12A, LAMP3, TNC, PDIA3, CAPNS1, SMC4, TUBB4B, PLAU, BMP2, HBEGF, H2AZ1, ATP5PB, SAP18, RPL15, PML, CCL20, CCDC146, SLFN5, HMGN3, NDUFS5, CPD, TSPAN1, TOP1, S100A14, ACTB, RPL14, GPX4, KIF5B, GNB1, CD59, CTXN1, RAI14, TGM2, RPL31, ACTN1, VAPA, RSPH1, MSMB, RPS2, TXNDC17, NFKBIZ, PMEPA1, CHMP5, LYZ, ALCAM, TIMP3, SHFL, PTPN2, TOMM7, EPAS1, RAN, RPL32, CFAP126, RCC2, GAPDH, CKS2, CLDN7, FLNA, XBP1, SERF2, CALR, SPATS2L, ALDH2, COMT, MAP1LC3B, RPL27, CALM2, ERH, SLC38A1, HSBP1, RPS8, MAL2, BAX, CDC20B, TMC5, NFIB, RBP1, WSB1, COX6B1, ATP5PD, C3, CCN1, ISYNA1, SERPINB2, SNX3, TAX1BP1, PLEKHB2, HES1, ITGB8, PGD, AGRN, SLC25A37, ASS1, TMEM106B, DYNLL1, ENKUR, ICAM1, SLC44A4, CLINT1, KRT19, KTN1, CYP1B1, LY6E, MACROH2A1, OAS2, FAM216B, HDGF, LRRC8A, TNFAIP2, SRSF7, MX1, ADAR, SLC1A5, RPS28, SERPINA1, AGR3, GPCPD1

Column: kyaf012_suppl_supplementary_tables_1-9.xlsx-S_Table3_Monocyte_Markers-Gene
Genes (106): CD4, PRDM1, LAMP1, CD74, CXCL8, ICAM1, CXCR4, HLA-DMA, CLC, LGALS1, NRP1, IRF8, CD14, JUN, TLR7, LAP3, CMKLR1, CD300A, EGR1, CD163, ITGB2, HLA-DQB1, HAVCR2, LY86, CCL5, CD24, PI3, CD37, CD9, LYN, IFITM2, CXCL16, ARL4C, CLEC10A, JUNB, S100A9, CD48, CD22, THBS1, IER3, ITGAX, CTSD, BCL2A1, S100A10, RGS1, MITF, VMO1, FN1, IFITM3, LGALS3, PIK3AP1, CD52, FCER1G, TLR8, TNFSF13, CCL3, CXCL3, ANXA5, RUNX3, RPN2, CXCL1, SPP1, SELPLG, XBP1, GAPDH, FCGR3A, CXCL2, TGFBI, CCL4, IL3RA, F13A1, FOSB, NAMPT, IFNGR1, VSIR, VSIG4, FYB1, CD44, BTG1, CD36, C1QB, RNASE6, AQP9, MMP9, PDIA6, DUSP1, VEGFA, C1QA, DUSP2, FCN1, CXCL5, LAT2, HLA-DPA1, TLR2, MGST1, IL1B, CCL2, TNF, LGALS9, CD63, ADA, CST7, TNFSF10, HLA-DRA, LIPA, CHI3L1

Column: kyaf012_suppl_supplementary_tables_1-9.xlsx-S_Table5_PROS1_regulatory_TFs-Regulatory_Element_Symbol
Genes (16): TFAP2C, GATA2, CEBPA, SMARCA4, FOS, SPI1, FOXA1, STAT1, MITF, E2F4, GATA3, HNF4A, RBL2, ETS1, CTCF, TRIM28

Column: kyaf012_suppl_supplementary_tables_1-9.xlsx-S_Table6_DE_genes_per_condition-Gene
Genes (156): LDHA, CYP4X1, MDK, IFITM3, TPT1, CCN1, CAPNS1, SERPINB1, GLUL, IFI27, SOX2, SRD5A3, PLSCR1, APOD, TAP1, LGALS9, LGALS3BP, IFI44, SCGB1A1, UCP2, TUBB, CD24, GABRP, TPM1, SP100, WFDC2, RAB11FIP1, PABPC1, RPS6, CDKN2B, TXN, GAPDH, IGFBP3, C3, RSAD2, CD151, CSTB, ALDH1A1, SFN, KRT17, RPS4X, NT5C3A, TXNIP, ALDH1A3, TM4SF1, PARP9, ASS1, H3-3A, BST2, KRT19, DHCR24, BPIFA1, EGR1, OAS1, EPSTI1, IFI44L, CD74, STAT1, SERPINB3, MSMB, UPK1B, SERPINB4, ISG15, RPS13, JUNB, MX2, IFI16, FGFBP1, BPIFB1, IFIT1, RARRES1, CSTA, TSPAN1, SPATS2L, BTG2, ATP5MC3, IFI6, TPI1, PMEPA1, S100A8, S100P, RPS24, IL32, RPL36, IFIT3, PIGR, RHOB, KLF5, CST3, MX1, SHISA5, PARP14, PTMA, LY6E, S100A14, PLP2, ATP5F1B, EEF1A1, B2M, SLPI, OAS2, CP, RPS18, RPL5, JUN, COXFA4L3, RPL7, APOL1, KRT6A, EIF2AK2, SAMD9, FOS, IFIT2, CEACAM6, XAF1, ID1, MYO1B, PALLD, IER2, HSPB1, SCGB3A1, XRCC5, GBP3, SAMHD1, NCOA7, PDZK1IP1, CRABP2, ZFP36, S100A9, RPL10A, KRT5, TMEM45A, LGALS3, HMGN2, COX5A, S100A6, ATP1B3, AQP3, ZMAT3, OAS3, VIM, AGR2, KRT8, IFITM2, TNFSF10, CXCL10, TRIM22, RPL27A, UBE2L6, SPINK5, SP110, XBP1, MYL6, SPTAN1, CD9, CYB5A

Column: kyaf012_suppl_supplementary_tables_1-9.xlsx-S_Table7_PROS1_reg_proteins-Protein
Genes (687): GCG, IL24, CADM3, FGA, CALCB, CXCL2, TGFA, VWF, PTPRC, IL1A, PECAM1, DSCAM, TNFSF13, EDN2, TNFSF14, TNFSF10, TRH, MAG, PLAT, AMIGO1, ASIP, CALCA, DSG2, PVR, CDH18, IL31, IL17A, IL9, ANGPT2, WNT7A, SEMA3B, SFRP2, PRND, PSEN1, NAMPT, GPHA2, GDF3, CALM3, NENF, PSAP, SCGB3A1, RABEP1, HLA-A, PTHLH, UTS2, VEGFC, KNG1, NPFF, GPNMB, WNT8B, CDH11, BMP3, COL1A1, JAG1, ARTN, WNT7B, BMP10, TTR, PCDH1, PCDH20, SELE, HLA-DRA, IL13, XCL1, MANF, A2M, CMTM8, EFNB2, PCDHA4, NECTIN3, CD2, SDK1, EDA, PTPRM, ITGA9, IFNL3, LIF, SEMA4D, IL5, IL4, HLA-G, NPPC, LAMC2, EFNA1, HLA-B, PTPRF, LEP, INHBA, DLK1, ICOSLG, HDC, CLDN24, CADM2, CCN5, IL38, HGF, FSHB, CMTM2, GLG1, LAMA1, CMTM6, PCDHB15, ADAM17, PCDHGA11, CADM4, RET, EBI3, LTA, HAS2, IFNA10, NTN3, RTN4, CAMP, AIMP1, PDGFA, IL36A, FGF7, RLN3, FGF1, CD274, CXCL1, NTF3, NRG4, INHA, CELSR2, NRTN, TNFSF11, BMP7, FGF2, ITGAL, NPPB, CALM2, CNTNAP1, NXPH3, NPY, CDHR5, NLGN3, INSL5, F8, PDGFC, WNT3, GMFB, CD320, NLGN1, SPP1, NPB, AREG, PLXNB3, PPY, IL23A, ICAM1, GDNF, CRLF2, GREM1, NPTN, GUCA2A, FGF6, CCL3L3, DLL3, JAM2, KITLG, NMB, OSM, SDK2, IGF1, CGA, APP, PROK1, LRRC4B, VIP, SECTM1, CEACAM1, PDGFD, ANGPTL1, TNFSF8, WNT4, MAPT, EREG, NODAL, HSPG2, IL11, MPZ, GH2, CD86, BMP15, RLN2, SERPINA1, PCDHGB1, CXCL10, IFNE, DSG1, TAC1, CALM1, CHGB, ANXA1, CRTAM, PTN, APLN, CSHL1, DSC1, NID1, IFNA6, TNFSF9, IL22, NPVF, FGF18, CCL1, COPA, IGF2, MST1, FGF16, CCL11, IL19, BMP4, UCN3, CDH3, FGF14, VEGFB, PNOC, NPNT, PCDHA7, LEFTY1, PGLYRP1, WNT2, GDF11, GDF7, ROBO1, IL36B, IFNL2, FGF8, ALOX5AP, CTSG, SCG2, CX3CL1, MSTN, OMG, NPW, CXCL14, CXCL5, CCL24, CHAD, CNTN1, CD6, KL, NLGN2, PROK2, EFNA4, MMP13, CDH2, PODXL2, EFNA2, FGF17, NXPH1, HEBP1, FBN1, DKK1, IHH, CCN2, IL17C, FAM3D, TNFSF4, CCL2, CD99, IL12A, CD40, SEMA7A, IL16, FGF23, TAC3, HLA-DMA, CDH6, AGRN, SEMA6D, ITGAM, PLEKHO2, SEMA3C, BMP8A, PCDH9, NRG2, GUCA2B, IL12B, CCL25, NTNG1, CARTPT, FGF22, TG, FGF9, PIK3CB, PDCD1LG2, DUSP18, PRLH, ANGPT4, IFNW1, F9, CCN1, NRXN1, GH1, TRO, CCL7, CCL13, PGF, CCL5, HBEGF, EFNB1, ADCYAP1, GSTP1, TNFSF18, IL34, MMP9, GHRL, CD70, ADAM2, NPPA, DHH, PCDH7, HAMP, DLL1, PTPRT, RPS19, COMP, HDGF, ANGPT1, PCDHGC3, IFNA16, PMCH, BTLA, IFNA5, UTS2B, THBS1, DKK2, CXCL12, NEGR1, GDF9, TAC4, CD226, ITGB1, IFNK, CCL20, LTF, NTF4, FAT1, NECTIN1, CXCL16, F7, JAM3, FGF19, SELP, HLA-C, RGMA, FGF11, TNFRSF11B, ITGA4, EFNB3, PPBP, THPO, PSPN, IFNA21, RSPO2, FGF21, RSPO3, SST, INSL3, CDH23, CD200, IL25, AGRP, PCDHB8, ITGB7, MLN, TFF1, GAD1, TNFSF12, ANGPTL3, IL1B, ZP3, FLRT2, WNT1, KLK3, CDHR1, CLDN11, UCN, TGFB2, CD24, PCDHA13, IL7, CD28, NTS, WNT8A, APOE, TENM3, MDK, PROS1, ADAM12, CD34, CELSR3, CXCL9, CCN6, F2, GPI, CALR, NTN4, GDF2, VGF, OSGIN1, CSH2, CDH1, CCL16, PLAU, SLIT2, VTN, TSHB, FAT3, TGFB1, ADAM23, FGF13, SPN, WNT9B, VEGFD, AMH, IFNL1, DCHS1, CMTM4, LAMC3, CRH, CFH, WNT3A, TNFSF15, ALCAM, ITGB2, IFNA7, DEFB4B, SOST, PLXNB2, CCL28, GAS6, NMS, COL18A1, SELPLG, LTB, FAT4, VCAM1, WNT11, IL21, APOA1, CSF1, NRG1, COL4A1, GDF15, IFNA1, IL15, TNFSF13B, CLEC11A, JAG2, EPGN, PDYN, GZMB, BMP2, IL20, ULBP2, HSP90B1, LAMB2, CDH15, ESAM, GDF1, CADM1, CXCL6, NGF, INS, ADAM9, AMIGO2, CCL4, DSC2, SERPINC1, PCDHB3, CTF1, C5, RELN, CXCL11, INHBB, FLT3LG, TIMP1, PCDH15, CLCF1, CXCL13, MADCAM1, BMP5, SAA1, AANAT, PCDHA6, FGF12, LAMA2, CXCL8, WNT9A, IBSP, PDGFB, TNF, CSF3, GNRH2, CCL17, SEMA5A, GRP, INSL6, SEMA3E, APOB, IL17F, EDN3, IFNA13, PRL, PTH, PKD1, CCL22, CCL4L1, FASLG, L1CAM, NDP, VEGFA, CCL27, GALP, BTC, RSPO4, CCL21, FBRS, CD40LG, BMP8B, TPH1, LRRC4, EFNA3, IFNA8, IL33, SERPING1, EGF, EPO, CNTN2, HMGB1, IL2, DSC3, ARF1, YARS1, PENK, ADIPOQ, CCL15, HLA-F, IL1RN, FGF5, LAMB1, REN, TF, UCN2, ICAM4, NPS, CCL26, CSF2, CCL3, CD58, SCT, PCDHB16, XCL2, CSH1, IL3, PCDHGA7, DEFB4A, EDN1, HCRT, IL18, PTH2, NMU, NUCB2, PTGS2, ADM, FGF10, LRRC4C, COL5A3, CELSR1, RSPO1, SERPINE1, ADAM15, IFNA14, CD80, LRPAP1, CDH13, ROBO2, INHBE, ICAM3, CLSTN1, LGALS3, CCL19, FAT2, OSTN, IFNA4, GHRH, DSG4, BDNF, IFNB1, RARRES2, PYY, SERPINE2, TGFB3, PTDSS1, F11R, NCAM1, PF4, NRG3, GNRH1, IL10, CNTF, SELL, PCDH10, TIGIT, TXLNA, IL36G, IL17B, WNT10B, SLIT1, CCL8, CORT, HMGB2, SEMA3A, CRIPTO, SEMA3F, WNT10A, FLRT3, WNT5A, NFASC, GAL, THBS4, TFPI, BMP1, NTN1, IFNG, GIP, OXT, PLG, CDH12, NECTIN2, LEFTY2, IAPP, PROC, C3, CDH5, POMC, INHBC, EFEMP1, PCDHA12, FGF3, FAM3C, GDF5, ICAM5, RLN1, CDHR2, THBS2, AGT, IL27, OCLN, IFNA17, GAST, FN1, CCL23, GDF6, ICAM2, IL6, QRFP, CDH4, TNC, CRLF1, CXCL3, HLA-E, EFNA5, ADM2, TSLP, IFNA2, CCL14, SHH, CCK, KISS1, FGF20, FGF4, MIF, BMP6, LIPH, RABEP2, NRXN3, DLL4, LHB, AVP, CDH9, COL2A1, GRN

Column: kyaf012_suppl_supplementary_tables_1-9.xlsx-S_Table7_PROS1_reg_proteins-Unnamed_6
Genes (595): UCN3, DHH, NPFF, QRFP, COL4A1, ARTN, PCDH20, ICAM3, CD2, DSG1, CLEC11A, DEFB4B, NTN3, UCN2, VEGFB, CCL19, SERPINA1, EPGN, CDH15, PCDHGB1, GHRH, CXCL11, PSEN1, PCDHA6, CCL21, LRRC4C, XCL1, NPTN, LAMB1, ESAM, PDYN, TGFB2, ITGB7, NPPC, AMIGO1, CCL20, HSPG2, WNT9B, SLIT2, IL11, NRXN3, APLN, SEMA3B, HAS2, COPA, ADIPOQ, CSH2, BMP8B, SDK2, KITLG, PTHLH, FGF5, PLAT, DEFB4A, TFPI, LTF, CXCL2, ADAM9, PCDHGA11, CCN1, CDH12, OXT, SEMA3F, SELE, CD70, RET, IL36A, GAL, TAC4, IL17B, FGF1, CXCL9, TXLNA, GDF5, PCDH15, LHB, CXCL16, WNT8A, A2M, CELSR1, IL1RN, GAD1, HLA-DRA, PPY, AIMP1, WNT3, CDH18, CMTM8, RTN4, CXCL13, PF4, PNOC, RLN1, WNT10B, SPP1, NPS, RSPO3, MPZ, COL2A1, FGF16, CMTM2, FSHB, NPB, CD40, INSL3, CCL4L1, FGF14, FGF2, PROC, AVP, CORT, FGF19, NLGN2, HDGF, CCL22, CD34, TSHB, TNC, KNG1, PCDHB16, CMTM6, CDHR2, SERPINC1, PLAU, CD58, SDK1, RSPO2, CD80, PECAM1, PROK1, CCK, EREG, ANGPTL3, YARS1, INHBA, CCL24, PSAP, SFRP2, CCL28, KLK3, AMIGO2, GDF11, EGF, FGF21, F8, CD200, CXCL10, HEBP1, DSC1, NPPA, FGF9, TNFSF13B, NODAL, AANAT, NPVF, GREM1, CCL2, FAT4, GSTP1, FGF18, HLA-DMA, EFNA4, CDH23, CXCL14, COL18A1, EFNA5, FGF11, KL, HCRT, NFASC, CNTNAP1, MLN, CD320, ADAM12, TGFB1, CDH2, IL38, TNF, CCL3, IL36G, PTN, F9, CELSR2, CCL27, VTN, ITGB1, PDCD1LG2, SERPINE2, SCGB3A1, MSTN, SAA1, C5, JAG2, EDN3, CXCL5, DLK1, F7, PTPRM, LAMA2, IGF1, PCDHGA7, ITGA9, ROBO1, CDH4, WNT3A, GDF9, IHH, OCLN, TAC3, FGF22, SERPING1, CALR, TNFRSF11B, GUCA2A, RSPO4, SOST, PLXNB2, NID1, TNFSF18, CCL14, TNFSF9, GAST, IBSP, CALCB, XCL2, SEMA4D, BMP6, NRG2, FGF6, MANF, HLA-A, IFNA1, EDA, GLG1, AGT, IL34, RLN2, CALM1, PIK3CB, CCL8, FN1, ICAM2, PMCH, LRRC4, F2, SEMA3A, CCL3L3, NPY, RLN3, GNRH1, TNFSF11, CCL1, PCDH7, OMG, PSPN, TRH, CCL16, RABEP1, DLL1, CCL23, MDK, EFNB2, JAM3, NRG3, SELP, EFNB1, PYY, CNTN1, IFNA13, CXCL12, PTPRC, KISS1, FBN1, TNFSF8, WNT9A, ZP3, IFNA21, THBS1, CCL13, GZMB, CD274, GMFB, INHA, NECTIN1, NTN4, TTR, GNRH2, LAMC3, BTC, HSP90B1, IL1B, AREG, CD40LG, LEFTY1, SELL, RSPO1, ITGAM, MMP9, GIP, ALOX5AP, VWF, FGF3, CADM4, GRN, NCAM1, L1CAM, WNT1, NPNT, FASLG, VIP, GPI, ADAM15, NTNG1, ADM2, LEP, GDF15, FGF7, TGFA, CMTM4, BTLA, GDF6, CADM3, APOB, PROK2, PCDH10, NTS, ANGPT1, APOA1, PCDHB8, ADAM23, ICOSLG, GHRL, CGA, NTF4, CHGB, FGF20, RABEP2, CALCA, CCL7, JAG1, SEMA3C, IGF2, BMP3, CCL26, CDHR5, NENF, NEGR1, INHBB, C3, NLGN3, ADM, GCG, DLL4, EFNA1, RPS19, FAM3C, JAM2, TIGIT, CALM3, ITGB2, CXCL8, PCDH1, FGF12, FGF17, FGF10, HLA-F, CDH5, ANXA1, THBS2, EFNA3, NPW, FBRS, HDC, DLL3, OSGIN1, DSG2, WNT2, SELPLG, CLDN11, GALP, CD24, SEMA5A, CADM2, HLA-E, CHAD, TNFSF12, CARTPT, VCAM1, CFH, REN, MAG, CELSR3, LGALS3, PCDHB3, GRP, FGF8, SLIT1, CCL4, CXCL6, ADAM17, SEMA6D, PROS1, IL1A, ADCYAP1, CTSG, CCN6, EFEMP1, EDN1, CCL25, PTPRF, CD99, SERPINE1, TNFSF4, ICAM4, PENK, NGF, NTN1, DSG4, CDH1, UTS2, CLDN24, BMP8A, NXPH1, CD226, BMP15, TENM3, CDH13, DSC3, NRXN1, GUCA2B, DUSP18, UCN, RELN, LTA, PCDHA12, HBEGF, TPH1, WNT10A, ICAM5, EFNA2, VEGFA, NMU, NPPB, PKD1, CDH11, INHBE, PDGFC, SCG2, PRND, SHH, BMP1, FAT2, PLG, NTF3, LIPH, WNT4, HLA-B, CCN5, FLRT3, PGLYRP1, HMGB2, NMS, UTS2B, PCDHB15, NRG1, DKK1, TNFSF15, CCL5, WNT7B, INSL5, LAMC2, EFNB3, VEGFC, CD86, LRRC4B, AGRP, PDGFA, ARF1, WNT7A, NUCB2, WNT5A, NECTIN2, FGF4, BMP4, NXPH3, TNFSF14, CDH6, IAPP, FAT1, NRTN, PGF, GDF7, IL33, GPHA2, PODXL2, ROBO2, RGMA, SCT, APOE, ADAM2, NECTIN3, FAM3D, PPBP, FAT3, WNT11, MST1, MAPT, CSF1, CLSTN1, PCDHA13, PRLH, CSF3, NAMPT, SEMA7A, CADM1, PLEKHO2, BMP2, PCDHGC3, COL1A1, BDNF, FGA, NDP, HGF, TIMP1, ITGA4, GDNF, TRO, OSTN, PCDH9, CRH, CEACAM1, BMP10, DSC2, APP, POMC, IL16, INSL6, TF, BMP7, NMB, TG, SST, MIF, CD28, HLA-C, GPNMB, CXCL3, PVR, PTH2, CCL17, CRTAM, THBS4, PLXNB3, LTB, CAMP, VEGFD, IFNE, EDN2, CXCL1, HLA-G, ULBP2, TGFB3, WNT8B, TAC1, LRPAP1, DCHS1, GAS6, NRG4, AGRN, ALCAM, CALM2, FGF13, FLRT2, MADCAM1, PTH, INS, ASIP, ANGPTL1, SPN, ICAM1, LAMA1, PDGFB, SEMA3E, IL36B, PTDSS1, ITGAL, CDH9, COL5A3, TNFSF13, RARRES2, LAMB2, COMP, NLGN1, IL17C, F11R
